Paper: PMC12297582
Source: Rummagene, which extracts columns of genes from supplementary tables. Genes are given as human symbols even where the study used another organism, and not in the table's order.

Column: 41598_2025_Article_12945.nxml-Table_3-Unnamed_0
Genes (6): TMPRSS11D, INTU, QPCT, SI, ERMAP, TEAD1

Column: 41598_2025_Article_12945.nxml-Table_7-Variables
Genes (5): INTU, TMPRSS11D, TEAD1, ERMAP, QPCT
